Source: Rummagene, which extracts columns of genes from supplementary tables. Genes are given as human symbols even where the study used another organism, and not in the table's order.

Genes (48): BAZ1A, BRD1, BRPF1, CCSAP, CHTOP, CLIP4, CPSF6, DDX39A, FAM222B, H2AZ1, HIPK3, IPO8, KHDC1, KLF17, KLHL11, KLHL20, KLHL32, MAGEA2, NANOG, NUDCD1, PHF20, PNRC1, PPP1R35, PRDM4, RBM18, SERPINB5, SFMBT1, SFPQ, SNRNP70, SNRPA1, SRSF7, SUDS3, TAF5, TM2D3, TRIM62, TSPAN5, ZBTB49, ZCCHC2, ZFYVE1, ZHX1, ZHX3, ZIK1, ZNF280B, ZNF618, ZNF622, ZNF639, ZSCAN5A, ZSWIM3
Column: pone.0102949.s008.xls-Human_vs_mouse_comparison-Unnamed_2; pone.0102949.s008.xls-Human_vs_mouse_comparison-Unnamed_9
Caption: controls Hprt1 (202854_at) and Psmb6 (208827_at). Gene names with corresponding probesets are listed in **Table S1**  List of all selected genes in humans, corresponding probesets from microarray, mouse orthologs, TaqMan Low Density Array assay names, ΔCt for mouse qPCR data (current study) and average comparative expression values as log2(comparative expression) for human microarray data from Zhang et al. (2009). Gene clusters: Affy ID-s, corresponding gene names, significant fold-changes between consecutive changes in the Zhang et al. and Xie et al., distribution into the clusters. TLDA analysis: TaqMan assay names, corresponding ΔCt values for all the replicas and stages for the 12 ng protocol primed with random hexamers. Human vs mouse comparison: Clusters, human gene names and their mouse homologs together with average expression values between replicas in all the different stages. Similarities and differences between the expression profiles are shown.(XLS)  Click here for additional data file

Genes (1312): A1BG, A4GALT, AAMP, AARS2, ABCF1, ABHD1, ABT1, ACIN1, ACO1, ACO2, ACOT11, ACTR3, ACTR5, ADAM10, ADAR, AFF1, AFTPH, AGO2, AIFM1, AIP, AKAP8, AKNA, AKT1S1, ALDOA, ALG5, ALKBH7, ALPG, ANAPC13, ANAPC7, ANKRD27, ANKS1A, ANXA2, ANXA5, AP1G1, AP2S1, AP4E1, ARFGAP1, ARFGAP2, ARGLU1, ARHGAP32, ARHGAP35, ARHGDIA, ARHGEF12, ARL6IP1, ARMC5, ARPC2, ARRDC2, ASB6, ASPSCR1, ATF4, ATF7IP, ATG101, ATG12, ATG13, ATG3, ATG4D, ATG9A, ATMIN, ATOSB, ATP2A2, ATP6V0C, ATP6V0D1, ATP6V0E1, ATP6V1E1, ATXN7L3, AURKAIP1, AVPI1, BAG1, BAG5, BAP1, BAZ2A, BBLN, BBX, BCAT1, BCKDHA, BCL2L1, BCOR, BCR, BET1L, BIRC5, BLOC1S4, BLTP2, BMP15, BMS1, BNIP2, BORCS6, BRAP, BRD4, BRF2, BRIX1, BRMS1L, BRPF1, BSDC1, BSG, BUB1, BUD31, BYSL, BZW2, C12orf43, C14orf119, C18orf21, C19orf47, C19orf53, C1GALT1, C1QBP, C1orf52, C21orf91, C6orf62, C7orf25, C8orf33, C9orf85, CABP7, CACNG7, CALCOCO2, CAMK4, CAMSAP2, CAPRIN2, CAPZB, CASP3, CBLN1, CBX5, CBX8, CCAR2, CCDC12, CCDC124, CCDC174, CCDC86, CCNB1IP1, CCND2, CCNF, CCNJ, CCNT1, CCS, CCT2, CCT3, CCT5, CCT6A, CCT7, CD2BP2, CD9, CDC16, CDC34, CDC37, CDC6, CDCA5, CDCA7L, CDIPT, CDK1, CDK11B, CDK12, CDK5RAP1, CDKN2D, CDT1, CEBPZ, CELA3B, CEMIP2, CENPF, CERS5, CETN2, CFAP20, CFAP92, CFAP97, CFL1, CHAMP1, CHCHD3, CHD8, CHMP1A, CHTOP, CIMIP2A, CISD1, CLC, CLDN7, CLIP1, CLOCK, CLP1, CLPP, CLPTM1, CNIH1, CNKSR1, CNNM2, COA6, COG1, COPB2, COPS3, COPS5, COPS7A, COPS7B, CORO1C, COX16, COX19, COX5A, COX5B, CPSF6, CRIPT, CS, CSGALNACT1, CSNK1D, CSNK1G1, CSRNP1, CSTB, CSTF1, CSTF3, CTCF, CTNNBL1, CTSB, CTTNBP2NL, CUL2, CWC25, CWF19L2, CXXC1, CYB5B, CYB5R4, CYTH3, DAAM2, DAD1, DALRD3, DAP3, DAXX, DBR1, DCTN5, DDIT3, DDX11, DDX20, DDX21, DDX24, DDX39A, DDX3Y, DDX41, DDX42, DDX46, DDX49, DDX5, DDX50, DDX56, DEDD2, DENND2B, DGCR8, DHDDS, DHX15, DHX58, DHX8, DHX9, DIABLO, DLGAP5, DLST, DNAJA2, DNAJA4, DNAJB1, DNAJB12, DNAJB2, DNAJC13, DNAJC15, DNAJC8, DNASE2, DNMT3A, DNPEP, DOP1A, DPH3, DPPA2, DPY19L3, DR1, DTYMK, DUSP12, DUT, DUXA, DYNC1LI1, DYNC1LI2, DYNLL2, DYRK1A, DYRK2, EBNA1BP2, ECPAS, EDARADD, EDC3, EEF1AKMT2, EFTUD2, EGLN2, EHD1, EHMT2, EIF1AD, EIF1B, EIF2B2, EIF3B, EIF3D, EIF3I, EIF3K, EIF3M, EIF4A1, EIF4A3, EIF4G1, EIF4H, EIF5A, EIF5A2, EIF6, ELMO2, ELOB, ELOF1, ELP3, ELP5, ELP6, EMC4, EMILIN2, EML4, ENO1, EOLA2, EPRS1, EPS8L1, ERBB3, ERCC1, ERCC3, ERCC6L, ERH, ESS2, ETF1, EWSR1, EXOC3L2, EXOC4, EXOSC10, EXOSC2, EYA3, F11R, FAM151A, FAM168A, FAM174C, FAM234A, FAM32A, FAM89B, FASTKD4, FASTKD5, FAU, FBL, FBRS, FBXL12, FBXO31, FBXO5, FDX2, FH, FIS1, FKBP15, FKBP4, FKBPL, FLT3LG, FLYWCH1, FOXJ3, FOXM1, FOXR1, FRAT2, FRG2C, FSCN1, FTSJ3, FUS, FUT8, GAB2, GABARAP, GABARAPL1, GAREM2, GATAD2B, GATC, GCAT, GCNT3, GDI2, GEMIN5, GEMIN6, GET3, GGPS1, GHITM, GIP, GIT2, GLA, GLRX3, GLUL, GMPS, GNAS, GNL2, GNL3, GNPNAT1, GNPTAB, GOLGB1, GON7, GOSR2, GPANK1, GPATCH11, GPATCH3, GPATCH4, GPI, GPKOW, GPN1, GPN2, GPN3, GPS2, GPX1, GPX4, GRB2, GRK5, GRWD1, GSE1, GTF2E2, GTF2F1, GTF3C4, GTF3C5, GTF3C6, GTPBP3, GTPBP4, GTSF1, GUF1, GYG1, H1-4, H2AC6, H2AZ1, H2AZ2, H2BC12, H2BC5, H3-5, H3C8, H4C8, HABP2, HAPSTR1, HARS1, HAUS2, HDAC2, HDC, HDGFL2, HDHD3, HEATR1, HECTD3, HERC6, HID1, HIF1A, HIPK3, HIVEP1, HMBOX1, HNF1A, HNRNPA2B1, HNRNPAB, HNRNPD, HNRNPDL, HNRNPK, HNRNPM, HNRNPUL1, HOMEZ, HSP90AA1, HSPA1B, HSPA1L, HSPA4L, HSPA5, HSPA9, HSPD1, IDH3B, IER3, IER5, IFI30, IFRD2, IFT22, IGF2BP3, ILF2, IMP3, IMP4, IMPDH1, INO80, INPP5J, INPP5K, INTS11, IP6K2, IPO13, IRF2BPL, ISG20L2, ISY1, ITGA5, IWS1, JAG1, JAM3, JKAMP, JMJD7, JMJD8, JPT1, KANSL1, KANSL3, KARS1, KAT5, KDM5A, KDM5B, KHDC1L, KIAA1143, KIAA1191, KIAA1958, KIF13B, KIF22, KIF2C, KIN, KLF16, KLF17, KLHL15, KLHL21, KLK11, KMT5B, KNL1, KPNA2, KPNA4, KPNB1, KPTN, KRI1, KTI12, KTN1, LAMTOR1, LAMTOR4, LANCL2, LAP3, LCMT2, LDHA, LDHB, LETM1, LEUTX, LGALS8, LIAS, LINGO2, LLPH, LMNA, LMO4, LRCH4, LRP10, LRP12, LRPAP1, LRRC4, LRRC8A, LSM10, LSM12, LSM2, LTBP3, LTBP4, LUC7L2, LUZP1, MACO1, MADD, MAEA, MAGEA2B, MALSU1, MANEAL, MAP1S, MAP2K6, MAP6D1, MAPK8, MAPKAPK2, MARK4, MATR3, MBD1, MBD3L2, MCAT, MCL1, MCM3, MCM3AP, MCM4, MCM5, MCM7, MEA1, MED1, MED13L, MED16, MED19, MED23, MED26, MED28, MED31, MED4, MED6, MED9, MEN1, MEPCE, MESD, MFAP1, MFSD11, MFSD2A, MGAT5, MICOS13, MIDEAS, MIF, MKI67, MKRN1, MKS1, MLF2, MMACHC, MMADHC, MOB1B, MOSPD1, MPG, MPHOSPH10, MPP1, MPP2, MPV17L2, MRFAP1, MRPL12, MRPL14, MRPL15, MRPL16, MRPL20, MRPL21, MRPL38, MRPL41, MRPL43, MRPL47, MRPL51, MRPL52, MRPS12, MRPS15, MRPS18B, MRPS22, MRPS26, MRPS34, MRPS7, MRTO4, MSL2, MTF1, MTHFD2, MTO1, MXD3, MYADM, MYBL2, MYC, MYCL, MYG1, MYL6, MYO1E, MYO9B, NAA40, NAA50, NAA60, NACC1, NANS, NARF, NAXD, NCAPD2, NCAPH2, NCOA2, NCOA3, NDUFA2, NDUFA3, NDUFB11, NDUFB7, NDUFS1, NDUFS2, NDUFV1, NECTIN1, NEFH, NEFM, NELFE, NES, NF2, NFATC2IP, NFX1, NFYA, NIP7, NISCH, NLGN2, NLRP8, NMT1, NOB1, NOC2L, NOCT, NOL10, NOL11, NOL12, NOL6, NOL8, NOL9, NOLC1, NOM1, NONO, NOP16, NOP2, NOP56, NOP58, NOS1AP, NOSIP, NPHP4, NPLOC4, NPM2, NR3C2, NRAP, NRBP1, NRF1, NSA2, NSD1, NSDHL, NSFL1C, NTMT1, NUCB1, NUCLEOLIN, NUDC, NUDT3, NUP153, NUP188, NXF1, NXPH4, NXT1, OAZ1, OAZ2, OPTN, ORC1, ORMDL2, OSBP, OSBPL10, OSER1, OTUD7B, OTX2, PABPC1, PABPC3, PABPN1, PADI6, PAGR1, PAIP2, PALM2AKAP2, PAMR1, PAPOLG, PARN, PATL2, PCDH1, PCNT, PCYT1A, PDCD11, PDE12, PDRG1, PDXP, PEA15, PEAK1, PEDS1-UBE2V1, PES1, PFDN1, PFKFB3, PFN1, PGAM1, PHAX, PHB2, PHF23, PHF5A, PHF8, PHOSPHO1, PIGH, PIH1D1, PIK3CA, PIK3CB, PIK3R4, PILRB, PIN4, PIP5K1A, PLA2G15, PLEKHO1, PLK1, PLPP2, PLVAP, PMM2, PNISR, PNO1, POLE3, POLH, POLR1B, POLR1C, POLR1E, POLR1G, POLR2E, POLR2F, POLR2I, POLR2L, POLR3B, POLR3C, POLR3D, POLR3H, POP7, PPAN, PPEF1, PPIF, PPIG, PPL, PPM1D, PPM1G, PPP1CA, PPP1R10, PPP1R13B, PPP1R15A, PPP1R3B, PPP2R2D, PPP2R5D, PPP4R3A, PPRC1, PQBP1, PRAME, PRAMEF10, PRAMEF2, PRAMEF4, PRDX1, PREB, PRELID1, PRKRIP1, PRMT2IP, PRNP, PROCR, PRP4K, PRPF38A, PRPF6, PRPF8, PRPH, PRPSAP1, PRR13, PRR23A, PRRC2B, PSMA6, PSMA7, PSMB1, PSMC2, PSMC3, PSMC4, PSMC5, PSMD1, PSMD13, PSMD14, PSMD4, PSMD7, PSMD8, PSMF1, PSPC1, PTAR1, PTBP1, PTCD1, PTCD3, PTGDR2, PTMA, PTP4A1, PTP4A2, PTPRH, PTRH2, PUF60, PUM3, PURB, PUS3, PXK, QRICH1, QSOX1, R3HCC1L, RAB11FIP3, RAB1B, RAB23, RAB3IP, RAB5B, RAB5C, RAB9A, RACGAP1, RACK1, RAD50, RAD51, RALBP1, RAP2A, RARS1, RARS2, RASSF3, RBBP4, RBBP5, RBBP6, RBFOX2, RBM14, RBM19, RBM23, RBM25, RBM28, RBM3, RBM39, RBM4, RBM42, RBM48, RBM5, RBM7, RBM8A, RBPMS2, RCL1, RDH13, REEP5, RELB, REST, REXO4, RFC2, RFK, RFNG, RFT1, RIC8A, RIMKLA, RLF, RNASEH2C, RNF113A, RNF115, RNF122, RNF168, RNF187, RNF19B, RNF20, RNF31, RNF4, RNMT, ROBO3, RPF1, RPF2, RPH3A, RPL13A, RPL18, RPL35, RPL36, RPL8, RPL9, RPLP0, RPN1, RPN2, RPP14, RPP40, RPS19BP1, RPS20, RPS21, RPS26, RPS28, RPS4Y1, RPS6KB2, RPS6KC1, RPUSD4, RRP1, RRP12, RRP1B, RRP36, RRP7A, RRP9, RSL1D1, RSRC2, RTF1, RTF2, RTN2, RWDD1, RYBP, SACK1D, SAFB, SALL4, SAMD1, SAMD11, SAMD8, SAP130, SAP18, SAP30BP, SARNP, SBDS, SBNO1, SCAP, SCD, SCNM1, SCO1, SCO2, SCYL1, SDF2, SDHAF1, SEC61A1, SELENOM, SELENOS, SELENOW, SENP5, SERINC3, SERTAD1, SERTAD3, SESN2, SETD1B, SETD5, SETX, SF1, SF3B5, SFR1, SGK1, SGTA, SH2D4B, SH3BGRL3, SH3BP5L, SH3PXD2B, SHPK, SIDT2, SIKE1, SIRAL1, SKA2, SLC16A1, SLC16A6, SLC25A36, SLC25A44, SLC34A2, SLC35E4, SLC39A9, SLC3A2, SLC50A1, SLC61A1, SLC7A5, SLC7A6, SLC7A6OS, SLIT3, SLMAP, SLTM, SLU7, SMARCC1, SMARCC2, SMARCD2, SMG5, SMG6, SMG7, SMIM12, SMIM7, SMOX, SMS, SMURF2, SNAI1, SNAP47, SNAPC2, SNAPC4, SNF8, SNRK, SNRNP25, SNRNP27, SNRNP70, SNRPA, SNRPB, SNRPC, SNU13, SNUPN, SNW1, SNX8, SNX9, SON, SP1, SPCS3, SPIN3, SPINT1, SPMIP9, SPRING1, SPSB2, SPTY2D1, SRFBP1, SRR, SRRD, SRRT, SRSF10, SRSF2, SRSF3, SRSF5, SRSF7, SSBP1, SSBP3, SSNA1, SSR1, ST3GAL2, STAG2, STAM, STAT3, STIP1, STK40, STT3B, STUB1, STX5, STYX, SUPT16H, SUPT4H1, SUPT5H, SUPT6H, SURF6, SUV39H2, SYNC, SYNJ2, SYNM, SYS1, SZRD1, TAF1, TAF11, TAF13, TAF1C, TAF3, TAOK1, TATDN3, TBC1D10B, TBC1D13, TBCC, TBCD, TCEAL9, TCF25, TCOF1, TESK1, TESK2, TEX10, TFAP2C, TGIF2LX, TGOLN2, TGS1, THAP11, THOC5, THRAP3, TIMM10, TIMM10B, TIMM13, TIMM22, TIMM44, TIMM50, TIMM8A, TIMM8B, TIPIN, TK1, TKT, TMCO1, TMEM11, TMEM115, TMEM123, TMEM127, TMEM134, TMEM138, TMEM154, TMEM167B, TMEM208, TMEM222, TMSB10, TNFRSF12A, TNIP2, TNNI3, TNNT1, TOE1, TOM1L1, TOMM22, TOMM34, TOMM40, TOMM5, TOP1, TOP3A, TOR1AIP2, TOR1B, TPI1, TPRG1L, TPRX1, TPST1, TRA2A, TRAF2, TRAF3, TRAF4, TRAP1, TRAPPC4, TRIAP1, TRIM27, TRIM28, TRIM43B, TRIM61, TRIO, TRIP12, TRIR, TRNAU1AP, TRPC4AP, TRPC7, TRPV6, TRUB2, TSFM, TSKS, TSLIG2, TSPAN31, TSR1, TSR2, TSSC4, TTC1, TTC4, TTC9C, TTI1, TTLL12, TTLL5, TUBA1B, TUBB, TUBB4B, TUBB6, TUFM, TUT1, TXN2, TXNL4B, U2SURP, UBALD2, UBAP1, UBAP2L, UBE2B, UBE2J2, UBE2V1, UBL7, UBXN1, UBXN11, UBXN2A, UBXN6, UBXN7, UCK1, UCK2, UIMC1, UPF2, UQCC3, UQCC4, UQCRC1, USP10, USP19, USP7, UTP11, UTP15, UTP18, UTP23, UTP25, UTP3, UTP6, VASP, VAT1, VCP, VDAC3, VMP1, VPS16, VPS45, VPS53, VRK3, VTI1B, WAC, WARS2, WBP1, WDR3, WDR43, WDR46, WDR5, WDR6, WDR73, WDR74, WDR77, WDR82, WIPI2, WRAP53, XPO1, XPO5, YBX2, YIF1B, YKT6, YME1L1, YRDC, YY1, ZBTB17, ZBTB24, ZBTB37, ZBTB5, ZBTB9, ZC3H10, ZCCHC17, ZFAND2A, ZFAND3, ZFAND4, ZFAT, ZFHX3, ZFP28, ZFP37, ZFTRAF1, ZFYVE1, ZFYVE19, ZGPAT, ZIK1, ZIM3, ZKSCAN5, ZMAT2, ZMAT5, ZMYND19, ZNF124, ZNF134, ZNF155, ZNF182, ZNF227, ZNF254, ZNF266, ZNF280A, ZNF286A, ZNF296, ZNF304, ZNF343, ZNF350, ZNF394, ZNF395, ZNF408, ZNF410, ZNF473, ZNF479, ZNF530, ZNF555, ZNF571, ZNF574, ZNF576, ZNF578, ZNF581, ZNF584, ZNF589, ZNF593, ZNF605, ZNF622, ZNF652, ZNF662, ZNF668, ZNF675, ZNF701, ZNF716, ZNF735, ZNF761, ZNF778, ZNF799, ZNF813, ZNF816, ZNF830, ZNF875, ZNF878, ZNF880, ZNF93, ZNFX1, ZNHIT1, ZNHIT6, ZNRD2, ZSCAN29, ZSCAN4, ZSCAN5B, ZYX
Column: pone.0102949.s009.xls-Human_RPKM_0_1-Gene
Caption: upregulated human genes and their mouse orthologs along with expression values are shown in **Table S2**  List of upregulated genes in human and their mouse orthologs from Xue, et al. (2013). RPKM+0.1 values are shown for all human genes that are significantly and more than 5 times overespressed either in the 4-cell or 8-cell stage compared to the Oocytes (p-val<0.05). Their homologues in mouse and their expression patterns are shown as RPKM+1.(XLS)  Click here for additional data file

Paper: PMC4121084
